Paper: PMC11620051
Source: Rummagene, which extracts columns of genes from supplementary tables. Genes are given as human symbols even where the study used another organism, and not in the table's order.

Column: mmc1.pdf-3-Gene_Name
Genes (6): HAND1, HAND2, NFATC1, PECAM1, TNNT2, WT1

Column: mmc1.pdf-3-Primer_Sequence_1
Genes (6): BAX, BBC3, COL1A1, FBN1, PMAIP1, VIM
